Paper: PMC7117000
Gene lists read by software from the paper's tables and supplementary files (Rummagene). Names were converted to human gene symbols, whatever the organism studied; row order is not kept.

Column: main.nxml--Plants
Caption: that probably one copy of T-DNA was integrated into the genome of these plants (**Table 2**)  Assessment of transgenic zygosity and segregation of kanamycin resistance phenotype in the T1 and T2 progenies of the transgenic tobaccoC2T2C3C6A6
Genes (5): C2 C3 C6 TBXT TWF1
